Paper: PMC12717172
Gene lists read by software from the paper's tables and supplementary files (Rummagene). Names were converted to human gene symbols, whatever the organism studied; row order is not kept.

Column: 41540_2025_616_MOESM1_ESM.pdf-2-Unnamed_0
Genes (10): ARID1A, BAP1, BRCA2, CDKN2A, FGFR2, IDH1, IDH2, KMT2A, PIK3CA, TP53
